Paper: PMC11535976
Gene lists read by software from the paper's tables and supplementary files (Rummagene). Names were converted to human gene symbols, whatever the organism studied; row order is not kept.

Column: main.nxml-Table_4-Challenges; main.nxml-Table_5-Challenges; main.nxml-Table_7-Challenges; main.nxml-Table_1-Challenges; main.nxml-Table_2-Challenges; and 1 more
Genes (11): C5, C6, PLAC8, C2, C9, C3, BBS9, C7, C12orf57, SUPT20H, C4A
